Paper: PMC9448736 (part 1 of 3)
Gene lists read by software from the paper's tables and supplementary files (Rummagene). Names were converted to human gene symbols, whatever the organism studied; row order is not kept.

Column: 41467_2022_32976_MOESM4_ESM.xlsx-DOX-Central_PK
Caption: types of previously published drug-resistance studies, doxorubicin (DOX) resistance and genistein resistance (Supplementary Note **1**)  Supplementary Data 1
Genes (22): MAPK1, TRRAP, CDK11B, MTOR, MAPK14, CDK1, CDK4, PRKDC, CDK19, CDK3, MAPK13, CSNK2A1, CDK16, SMG1, CDK14, CDK17, CDK2, ATR, CDK6, CHEK1, CDK5, ATM

Column: 41467_2022_32976_MOESM4_ESM.xlsx-Phos-DOX-Central_PK
Caption: types of previously published drug-resistance studies, doxorubicin (DOX) resistance and genistein resistance (Supplementary Note **1**)  Supplementary Data 1
Genes (18): MAPK14, CDK11B, SMG1, CDK5, MTOR, CDK3, CDK17, CSNK2A1, CDK1, CHEK1, CDK14, TRRAP, ATM, MAPK1, ATR, PRKDC, CDK2, CDK16

Column: 41467_2022_32976_MOESM4_ESM.xlsx-Genistein-Central_PK
Caption: types of previously published drug-resistance studies, doxorubicin (DOX) resistance and genistein resistance (Supplementary Note **1**)  Supplementary Data 1
Genes (21): SRPK2, MAK, RPS6KA3, CLK4, ATM, CDKL1, RPS6KA2, NRK, PIM1, CLK1, CDK2, SRPK3, CDKL4, CDKL2, KALRN, CLK2, CDKL5, RPS6KA6, CLK3, CILK1, SGK1

Column: 41467_2022_32976_MOESM8_ESM.xlsx-DEMs-Ensembl_gene_ID
Caption: profiled the transcriptomes of HDFs undergoing hepatic conversion with PIM1 or GFP overexpression (Fig. **5**)  Supplementary Data 5
Genes (1834): UGT1A9, OTUD1, H2AX, TBC1D5, RDH16, RHBDL1, CTPS2, TMCO4, PLAT, B3GNT5, FBXL16, MILR1, GAS6, CDC25A, ZNF366, PRXL2A, MCF2L2, PREX1, YARS1, CILP2, FBXO32, SYTL3, MAP7D2, CCDC80, LMNTD1, TRPV2, ALG10, TRPV3, PYGB, TOX2, AKR1D1, MT1M, EGFL7, APOBEC3A, ASF1B, KCNK3, BCOR, MGST1, CDIP1, AQP3, MAD2L1, AWAT1, GOLGA4, NPR3, GLI2, XPA, ZSCAN20, SEMA4F, HMGB2, BOK, UBD, HTR1F, NNMT, FPR1, KRABD3, MMP11, OLA1, MS4A10, UPP2, LAPTM5, FHL2, COL19A1, SEMA3G, SGIP1, TMIGD1, TIMP1, GNPDA1, MAT1A, CDKN1B, PRR5, MGAT3, ABHD6, STXBP6, PRX, LAPTM4B, UBE3D, LCA5, INMT, PPARG, SYNGR2, MRM1, CIDEC, CDH4, LIAT1, ETNK2, CYP3A7, PLEKHO1, GBA3, NREP, MR1, DIP2A, SNTB1, RGN, FKBP1B, CFAP91, COL8A1, IQCC, INSC, ARRB1, UNC13B, LZTS1, UGT1A8, AFAP1, STX3, RRP12, FUT3, ADAM21, SLC27A2, CCL15, KIF15, DPP4, BUB1, ZP3, PECR, CYP19A1, HSD11B1, RPL4, CERS4, CAVIN3, RIMS1, TMSB15A, VGF, PLEKHA4, ISG20, GOLGA8R, IL20RB, XRCC2, POLA2, MLLT6, BBLN, ADRA1B, LTK, LPIN1, SAMD1, NSD2, ZNF273, TSHZ3, MERTK, UCHL1, WHRN, EN1, STAT4, SOCS5, CYP4F12, LGALS3, POC1A, C1orf216, EPHA3, FXYD1, SPRY1, FUT6, KIAA1671, RPL23A, CTHRC1, UGT1A10, GALNT18, STARD8, MND1, SPN, UBE2T, HYAL1, OSGIN1, COL13A1, TMEM252, FAM13C, MCM5, CCBE1, AKR1A1, PCOLCE2, DEPDC1, JUP, FAH, EXOSC9, UGCG, CCNB2, ADGRB1, PLXNB2, TKT, KIT, MON1A, PTGER2, ICAM2, CPA4, MCM3, CCDC34, AGFG2, IKZF4, ITPRIP, IDH1, TPX2, GCA, GEM, NIBAN1, FOXE1, CKAP5, GRK3, PLPP2, DBI, SCUBE2, IGFBP2, MKS1, C1orf115, NHLRC4, KIF21A, SLC66A3, GLDC, ACCS, NPAS3, STMN1, SLC6A12, CDKN2D, PPP1R1C, SEPHS2, NAALAD2, RTCA, CYBRD1, XIRP1, CYP3A7-CYP3A51P, HSPB8, C12orf57, KIF20A, GADD45B, PATZ1, DNAL4, CXCL5, ACOT4, DUT, DSN1, PALMD, SERPINI1, PREP, SELENOM, PHLDB3, AGR2, NUDT14, ZNF699, RGS17, LAD1, PTGR1, NCALD, ARHGAP15, PDCD7, NOP10, MVB12B, ATP2B4, GHITM, KIF14, IRS2, MBNL2, FHAD1, TUFT1, BAHCC1, PARM1, STC1, IL18R1, GLRX, TEC, FAT4, KCNG1, MYOM3, STAC, SLC16A9, MT2A, ULBP1, SAPCD2, UBAP1L, GSTA2, SKA3, ARHGAP42, ZNF70, FGFBP3, PDE4B, ACTR1B, HHATL, LIMS2, CDKN2C, IRS1, RHBDF1, ADAMTS6, MAOA, IDO2, P2RY2, NES, CA12, FAM111B, ERCC4, GPNMB, ME1, SLC25A4, MOSPD1, DYNC2LI1, FAM229B, C11orf86, USP51, ROBO3, IP6K3, MOXD1, TMC6, CTF1, FBXO43, DNAJC12, MAOB, HMGCS1, SCD, SPARC, FGD6, MAP3K7CL, EIF4EBP1, CA4, QPRT, FAM24B, CENPK, RRAD, E2F2, SIRPA, TOP2A, FCRLA, PF4V1, HERC5, PLAAT4, VWA5A, RAMP1, BICDL1, FTL, CLSTN3, ABCC1, TGFB1I1, CUBN, CEP250, ENTPD4, RFLNB, WWC3, CMBL, ZNF184, PRKN, COTL1, C5AR1, AGTR1, SEC11C, TLR6, NUAK2, BIN2, NLRC4, HRH1, HTRA1, GARS1, ARSI, DAPK2, GK, HSPB6, CEBPG, CDKN1A, RAC3, RNF145, LTBP2, SEMA3A, CH25H, ALAS1, NKAIN1, ASIC3, SLC7A5, LPXN, KCNK2, C1R, MINDY1, PRRT1B, PHGDH, C12orf56, BLOC1S6, RBPMS2, LTBP3, PPP1R26, IRF7, LRRC37A3, GRHL1, KIF11, AKR1C1, PTK7, GAMT, RDH12, ABRACL, FOXL1, ARC, SDHAF4, ABCG1, ERVMER34-1, CCRL2, MAST4, S100A4, DNAAF2, FRZB, KLC4, CORO2B, PLOD1, HOXA7, C12orf75, ZNF804A, DUSP4, PBXIP1, CCL26, MLYCD, DMTN, HMGN2, CYP26B1, NHERF1, ZNF724, ING4, SLC9A8, NEU1, KLF15, RANBP3L, SERINC5, PLIN2, DIAPH1, BEX1, EVC2, AICDA, PRAG1, INAVA, PSMD8, HEYL, SLC47A1, IGFBP7, SNCAIP, FAP, TSPAN14, CORO2A, NAPB, PIMREG, ST3GAL5, ALDH1A2, SEMA5B, C6orf132, CLIP2, POLM, GSTM3, SSUH2, NAT14, CARMIL1, HPGD, ERCC6, MCM6, NCK1, UGT1A6, SOD1, XPOT, ALB, PRPSAP2, JAG1, ZNF726, ARL2, CHST11, AVPI1, FSIP1, WDR76, RARG, SASH1, INAFM2, CLEC11A, SLC38A3, PFKFB4, SYT16, DYRK1B, BTBD2, MAP6, SLC7A8, ATAD5, CDYL2, MADD, FRMD4B, CD24, CA11, TNFSF12, RUNX2, IVNS1ABP, KCNQ4, HBE1, ZNF738, CCL5, ACSL1, PPIB, H2AC8, PIK3R2, NBPF19, CASZ1, PERP, PORCN, HROB, DNAAF3, DMBX1, ZNF217, GTSE1, HKDC1, RASL11A, IL32, CCN2, LCN12, KLF4, CREB5, CD14, TIMP4, RABEPK, CCR7, RIMS3, SERPINC1, ANKS4B, FBXW9, TMEM143, FABP4, MIXL1, G6PC1, TSPAN12, SLC25A13, AGMO, G0S2, PDK4, HOXC12, MYPN, ZKSCAN4, CAPN8, TLCD4-RWDD3, H1-10, TLR2, TDO2, FGL1, GKAP1, ZFP3, ACER2, GJB1, SMC2, PDE4C, CDCA2, PHF2, TNFSF4, TCEAL7, IL24, CDCA7, CLRN3, DDIT3, MAP2K6, VCAM1, TMEM54, RRM1, TM4SF1, PITX3, LMNB1, LAMA1, C1orf21, AMOTL2, SMPD3, AKR1C3, NLRP10, INCENP, FERMT1, AZGP1, NUDT10, NPTXR, DPYSL3, FNDC10, PRPS2, CILP, GNG4, EHMT2, RIBC2, PNMA6A, GLYATL1, RASGRP3, RBL2, PLP2, GPR160, PLCXD2, DOCK2, TMEM37, ANKRD35, DNAAF1, HJURP, NUDT1, RXRG, ANKRD36, ABCC6, ABCA12, NUF2, MMD, SNX15, MYH3, ATP6V0E1, SARS1, H2BC21, KPTN, TMEM86A, CES1, OXT, STAC3, DEK, PSAT1, TRIM16, VEGFC, IGDCC4, MRGPRF, VMO1, TTR, EFNB3, GFER, FBXO4, ANKEF1, NEIL3, TLR1, ASB5, LRRC17, SSH1, SERPINF2, MAP3K6, RNF150, ZNF385B, APOA2, MAMSTR, S1PR3, SLC7A7, PLEKHA7, FAM180A, VTN, GPRC5A, SHCBP1, MAPK11, MGA, ST20-MTHFS, TM6SF2, IFT81, MREG, COL8A2, OAT, ADH4, TRIM22, UPP1, DSP, IGFBP3, P4HA1, ZNF362, GAA, TRIM31, FOXM1, NAT2, ZXDA, GUSB, DHRS2, SOD3, ITGBL1, SULT1C2, WFDC1, APOH, POGLUT3, TNFRSF10C, SECTM1, KLHL4, TTC22, H2AC6, PRICKLE2, CD36, RCAN2, PTGFR, EVC, PNP, CHN1, CLU, LENG8, PKD2, CDKN3, SLC25A20, CHST14, RWDD3, CTSS, HPD, CES3, C14orf93, HEG1, UGT1A1, ADAMTS14, CCL2, NCAPG2, MTHFS, NLGN4X, VNN1, RASGRF2, CKAP2L, MEGF8, APCDD1L, BEX2, PC, ARFIP2, CLGN, B4GAT1, PTGS1, HMCES, STRBP, MDK, ZNF507, IFNLR1, HSD17B2, CTSF, AKR1B1, CCDC74B, MRNIP, CEACAM21, TROAP, HLA-DRB5, IFITM1, FAM174B, PLIN1, TARS1, ID1, BLK, LPAR3, ATOSB, ARG1, MINDY4, IFT70A, SRPX2, E2F8, CDC20, CKB, NFKBID, SLC38A1, F3, SLC38A2, SMLR1, TMPO, AQP7, PAQR4, HECA, PKMYT1, CABLES2, PTGES, LIG1, TGIF2-RAB5IF, TBC1D9B, HIPK3, AFP, GPR137C, YEATS4, HMMR, H4C8, HK2, MFSD2B, NCAPH2, ETNPPL, ARNT2, FGA, CACNA2D3, ORC1, SLC17A7, TIMELESS, APOC1, LDB3, SLC7A11, PID1, ENAM, IFITM2, PPP1R1B, SACK1D, PEX5, MEGF6, TMEM273, LINGO1, PLIN4, CLMN, PCNA, EPGN, IGFBP1, LIPG, H2BC12, RTL3, ABLIM3, NIPSNAP3A, PIK3IP1, CCNF, ADAMTS5, AOC2, OAZ2, HSDL2, RTCB, SAA2-SAA4, BMP2, FAM162A, CXCL1, FILIP1, OPN4, CYSTM1, MED13L, FANCB, TWIST2, RGCC, LURAP1L, NHSL3, HADHA, STAT2, KCNK7, L3MBTL4, FIRRM, TBC1D15, ARHGAP11A, MCTP1, TLNRD1, YPEL3, GBP4, SPP1, CHRD, ADIRF, NSDHL, ADAMTSL1, RUNDC3A, MT1E, FBP1, NOVA1, BRIP1, AK4, SPON2, OSBP2, TRIB3, TNXB, SERPINA6, PTH1R, NCAPG, IFI30, RASA3, CCDC102A, GUCA2B, FGF7, MCRIP2, CENPH, TBC1D24, KCNMA1, RAB33A, AKR7A3, CFD, MMP12, ZFAT, HBG2, BCAM, MTARC1, FCHSD2, NR1I3, VAMP8, FSTL1, SMAD9, SOCS3, TICRR, AGXT2, CENPU, AMBP, NDC80, MYBL2, CGN, XBP1, INA, ZNF311, SYNPR, LLGL2, CDA, SARDH, CTSO, TNS3, CXCL3, STON2, TSPAN6, CLCN6, ASPM, NLRP1, SQSTM1, GOLT1A, RPS6KA1, C8A, COL17A1, DTL, SERPINA1, PTMA, MAFA, SIPA1L2, MAB21L3, C9orf40, ALDH1L2, PRODH2, NOTCH3, R3HDM2, CTH, C1orf116, SPP2, BLVRB, ADGRD1, FSD1, PRNP, HDHD3, EXO1, CDT1, DNASE1L3, PCDH1, RRM2, PLCD1, POMC, ECI1, SERPINH1, AP1M2, TNFRSF10D, EFNB1, CLSPN, SEL1L3, CARS1, AXL, RMI2, TAF7L, NR6A1, SAA2, NEK2, VSIG1, RFX8, HPX, ABCG2, NEIL2, MYDGF, CBS, OR2I1, SRPX, SH3RF1, LTF, WARS1, UCN2, ARHGAP19, MACIR, PXMP4, SLC16A13, SCG5, H2BC7, ZNF608, TUBA4A, PANX2, FGR, PCK2, TGM5, SORT1, IFI27, GPX3, BBOX1, NT5M, TNFSF10, ABCB1, MT1H, LRIG1, IL33R, FADS2, ASS1, DNMT3B, SELENOP, NGFR, CDCA3, STAMBP, MEOX2, C1QL1, CREB3L1, TRIM36, LRCH2, ABHD11, DTWD1, DIO1, CEMIP, CRABP2, SLC2A12, JAK3, MUC3A, ADRB2, VEGFB, CCDC180, SLC4A4, PTN, ULBP3, LRRC2, CKS1B, SP110, PLK4, H1-2, ZMYM3, CYP2A6, NEURL3, MSRA, H2AC13, RBP4, FUCA2, AQP1, ANLN, PTPRN2, FPR2, CKAP2, NRM, SEBOX, ZNF439, SYT15, CXCL12, CDC14A, RAPGEF5, GYPC, DENND3, SEMA5A, SQOR, ABTB1, SORD, FATE1, ULK2, TENT5A, TMTC1, ADGRA2, H2BC4, SLC12A7, MCM10, PGD, LRRCC1, MELK, TCTN1, SLC16A4, AUH, POLA1, APOE, LNX2, CCNG2, PHKA1, FEN1, CLTRN, LMOD1, FXYD2, WFDC3, PCK1, FXYD6-FXYD2, STAC2, HIRIP3, CROCC, STK26, PLAC1, PLEKHH2, KIF3C, ERICH4, CCND2, PEG10, ERICH2, LONRF3, VRK1, ZNF670, ENTREP1, SUSD2, ITPR3, ITIH2, ELOVL2, WWC1, AEBP1, GCNT2, CNRIP1, CD34, APLN, COL15A1, LGI4, OLFM2, PLP1, SPATA22, BID, POR, SESN2, SDCBP, COL6A5, LPCAT3, ZFTA, SLC27A4, STARD13, GALNT6, TRIO, DEPTOR, SATB1, TFCP2L1, FGB, VLDLR, IL31RA, COL3A1, SYBU, GNPTAB, KIAA1549L, FZD1, SULT1A1, NR0B2, S100P, ZC3H7B, CFHR1, OLFM1, FGFR3, ZBED3, RGPD2, LIPH, EZH2, MAFF, FMNL1, SUCNR1, SKA1, PDLIM7, KRT81, NDUFB9, IMPA2, AGT, KCNS1, PCOLCE, AOC3, MSH2, CORIN, SGO1, PKD2L1, HAS2, CPXM1, TTK, LRRC37B, PSRC1, TFAP2A, CFHR2, ARHGAP8, B3GALT6, CLIC6, NEURL1B, LOXL2, ZNF554, TCTN2, AURKB, IL6, SLC22A1, PDE1B, TYMS, SLIT1, HSPA9, GASK1B, IFT22, NCAPD2, TIMM17A, ZNF395, F11R, FAM89A, GYG2, CCNA2, GSDME, GHDC, RAB20, FBXW10B, UBA7, LY96, CP, TDP2, SH2D2A, HBG1, HID1, KHDC1, ADGRF5, CD74, AMDHD2, CHKB, PCDH17, LIF, RPS6KA6, MKI67, ATP6V1G1, INPP5E, PARP16, CCDC188, ZWINT, PDCD4, PLEKHA8, UGT1A7, NID1, PCBD1, NHEJ1, USP2, SCARB1, CXCL8, GDE1, ZFHX3, IRX3, GDF6, BICC1, RUBCNL, HAUS5, ZC3HAV1L, CCNB1, H2BC8, BLID, PTX3, GOLGA8Q, NAV2, GSR, TRAIP, CNTNAP1, ITIH1, TMEM200B, SCARA3, GABBR1, NPTX2, SELENBP1, CUZD1, DCN, GGT5, SAT1, CDCA5, FAT2, PKIB, PRC1, EPHX4, CYP2S1, BGN, ANK2, GPR137B, LIN7B, C5AR2, FOXQ1, ABI3BP, HIP1, C21orf58, ZBTB46, F2RL2, CYRIA, NAGS, SLC14A1, HCFC1R1, SCN3A, SLCO2B1, C6orf15, MAMLD1, FXYD6, FGL2, SYT11, ELOVL3, TGIF2, FANCE, ISL2, NEFH, TMEM100, SLC2A2, E2F7, ACOX1, ZNF333, TEX11, RAB11FIP3, ATP6V0C, SLC38A4, ANTXR1, ALDOB, PM20D2, FANCG, CDK5R1, S100A9, A1CF, NTN4, ATP8B3, APOC3, CTNS, KIF22, MYH10, MMP20, MMP1, FGD4, IRF2BPL, UBN2, PRKD1, UHRF1, WDR54, AHCYL2, BEST3, SIGIRR, ZNF367, SKAP1, KLHL17, EPHB1, DDAH1, ABTB2, TUBGCP6, H2BC5, NQO1, C10orf143, RUNX3, NHLRC3, STAP2, TGFB2, RBM24, CDO1, PLA2G12B, CD55, IL1R2, RBM47, TRPC6, H3C10, CACNB3, CEBPD, GIMAP2, TK1, CLK1, CCL14, ZNF185, TUBAL3, KMT5C, PLEKHB2, BAAT, ADM2, TCAP, FBXO16, COXFA4L2, CENPM, PLPP1, RAB7B, EPHX1, NFATC1, GCKR, XKR5, KIF18B, DCX, FAM229A, PHF11, SLC7A9, ARHGEF3, RACGAP1, IL34, KIFC1, SLC50A1, ZNF207, CITED4, ALOXE3, ASNS, DLL4, DDX10, CDH13, THBS1, GPAT3, MAP3K8, TIPARP, LRRC27, NPC1L1, GNRH1, RASSF6, ADGRG1, C7, KRT19, CYP2J2, HSPB7, NOP53, FES, TEPSIN, CCL8, MYBPH, PLAC8, DIAPH3, TXNRD1, KALRN, DDR1, NINJ2, SIPA1L1, ALS2CL, HES4, RECQL4, ADGRB2, LOC389831, CASP2, DDIT4, AKR1C2, TNFSF13, GFPT2, MRAP2, KIF23, KNSTRN, HS1BP3, SACK1H, KCNN2, CNPY3, DHX58, HHLA2, SKI, C1RL, MKNK2, NMB, HMGB1, ZBTB4, NRBF2, CYP2B6, SLC31A1, FAXDC2, CALHM2, SPECC1, RABGGTA, LZTS3, CKS2, CHPT1, CDC45, ICOSLG, ARID5B, ZNF300, SHISAL1, KAT6B, LIFR, SHROOM3, LRRC3, FTH1, BRD1, KCNAB1, RTL9, SPATC1L, HGF, PEPD, POLE, MTTP, FAM171A1, PTTG1, SLN, COL14A1, TSPAN13, GCNT3, ASGR1, SNED1, RGS2, GREM1, B3GLCT, DIDO1, CDC42SE2, RIMS2, CDK18, SLC1A2, PDGFD, GDA, UGT1A4, TAGLN, STC2, IRF6, MMP15, GAL, DEPDC1B, ANGPTL4, FOXC2, PRDX1, RHBDL3, IL13RA2, CDH26, TTC13, GRIA1, HABP2, C11orf96, MECR, ZNF480, ARL4C, FNDC4, TSTD1, NTM, AIFM1, TNNT2, ATF3, MYEOV, CCDC13, RAB17, MRPL55, PDZK1IP1, SRCIN1, DGAT2, KRT78, MAFB, MEX3D, EFNA1, COQ8A, NEFL, ABCC9, TEX30, TMEM200A, FRMPD4, SERPINA4, ANKRD36B, PHLDB2, SLC3A1, SKP2, SLC44A2, OR56B1, OLAH, GPR176, ATAD2, AKAP12, MCM8, ANKRD13D, GLIPR2, MRO, TAT, PAK3, FXYD7, ZNF560, THBS2, BUB1B, CCDC74A, GDF5, CCN1, MUC13, TOB1, SLC23A3, FRRS1, SERPINA5, KLF9, FZD7, IMMP2L, LBP, TSHZ1, GPD1, NUGGC, CDKN2A, TNFRSF1B, C4BPB, SLC8A2, CHAC1, SPINT1, SLC3A2, TMEM191C, PLAU, ZNF697, C1QTNF2, VWA1, DYNLT5, NEGR1, MOGAT2, SLC6A9, DUSP10, CNR1, MATN3, EIF4A2, IQGAP3, INPP4B, AFM, KYNU, NECAB2, PGRMC1, RAB5IF, MOV10L1, PLEKHM3, MCM7, PDE4D, SYNPO2, KCNQ3, ENPP6, COL12A1, TNFSF12-TNFSF13, GAL3ST1, SUN2, STK40, USP1, HSD17B10, ZIC2, TLCD4, TCEA2, MPZ, TMCC3, CALCA, AREG, GAS1, TNFRSF21, PTGDR2, TF, CTSB, FSTL4, VNN2, HEY1, ST6GAL1, HLA-DRB1, FOXA3, SLC11A1, RASD1, SCN9A, ATOH8, LRATD1, APOF, APOBEC3B, ARGLU1, SEPTIN4, NR1H3, TNFSF15, TMEM35A, AIFM2, PRRX2, GRM8, TMEM129, CETN3, PIM1, PRR5-ARHGAP8, NDNF, RANGAP1, ITGA7, MT1F, NEFM, PHLPP1, ARRDC2, FYB1, AARS1, CDK1, EYA4, PGF, SCRT2, FAM43A, ACAA1, CEP55, BICRAL, COL9A3, FADS1, SLC2A5, KNL1, GALK1, HAPLN4, CRYBG2, LGR4, MGST2, TEDC2, ATP5MC3, APOA4, ACVRL1, PPP1R14D, LAMB3, SCG2, SERPINE1, TCIM, SENP5, MCM2, TNFSF9, TINAGL1, EGFLAM, CD248, H3C6, ARHGEF28, NUPR1, ZNF736, ABCC2, FGFR4, NOD1, MARCKSL1, CRYBG1, ZNF618, CRYAB, UBE2C, ID2, CHCHD10, ALPK3, TXNIP, TCHH, CES2, EBF4, NOG, DPP7, TCAIM, RCL1, CXCL2, GREM2, LMCD1, PLGLB1, WDHD1, ZNF783, ITPR1, GSC, NUSAP1, CDSN, SLC8A1, SERPINB7, ABCA3, OCIAD2, FITM2, CREM, PRSS12, SIX1, RBM43, BIRC5, APOD, SLIT3, SENP7, FGF14, UBALD1, MT1G, CRIM1, RRAS2, CCDC9B, ST3GAL1, FLNC, CABIN1, JAG2, PLGLB2, HMOX1, ESAM, LYPD1, OSR1, PYGL, MIDEAS, TSKU, SLC6A15, ASPA, TNFAIP6, ATXN1, SCUBE3, MARCHF4, CHST1, HTR2A, SLC25A5, FER1L6, ARID1A, HGD, DKK4, FAM241A, ACSL5, CLDN4, BRINP2, SORBS2, CGNL1, APOA1, SDSL, POGZ, ATP10A, LEAP2, LRRC45, OSBPL5, SAMD14, FUCA1, KCNH1, SLC13A4, KHDC1L, LRRC15, CRISPLD2, SLC49A4, DLGAP5, RASL12, SERPINA3, PER2, FABP3, ZMAT1, RTN4RL1, ARHGEF2, PSMA5, MEDAG, ZNF695, TACC3, GINS1, MAPK3, PPP1R16A, MTUS1, NFATC4, CSGALNACT1, CREB3L3, CRYBA2, AKR1B10, MX2, PWWP3A, KCND2, GSTT2B, DAO, LYPD6, SERINC2, PIGQ, ZNF469, CCN3, MAP1A, CNTN3, SAA4, PIR, DNAJC28, NQO2, IGFL3, SERPINE2, ZDHHC1, LSM10, FAM25A, SPACA9, PIPOX, SLC66A1, SH3BGR, CRADD, RHOB, CLCN5, PRSS35, LOXL1, CALCOCO1, CLDN11, FBLN2, ZNF718, TNC, SMIM32, SLC44A3, SRXN1, KNTC1, SLF2, TNNI3, SLC24A3, PIGV, KRTAP1-5, NRGN, NXPH4, PITPNM2, ZBTB42, TMEM144, MYBL1, GSDMD, SFRP1, GLS2, GALNT15, SERPING1, E2F1, CPT1B, NCKAP5, TTC39A, FBXW4, RAD51AP1, KRT38, CDCA8, ATF6B, ZNF365, SIX4, GDF15, TRIP13, PLK1, PLPP3, RAD51, TCF19, RNF227, MAN2B2, F2RL1, EGR1, HIGD1A, CYP17A1, PNMT, GFRA1, BHMT2, B4GALNT1, GOT1, TMED3, SLC40A1, FAM110A, KCNE4, RTP3, FRK, KIF4A, COBL, NEMP1, GUCY1A2, MMP7, TONSL

Column: 41467_2022_32976_MOESM8_ESM.xlsx-DEMs-Gene_name
Caption: profiled the transcriptomes of HDFs undergoing hepatic conversion with PIM1 or GFP overexpression (Fig. **5**)  Supplementary Data 5
Genes (1829): SLC8A2, CROCC, CCNA2, PTGR1, NHLRC3, FANCG, CFHR1, GGT5, S100P, PSMD8, CDC14A, OR51B5, IP6K3, LAPTM4B, CARMIL1, XRCC2, MAB21L3, RAB11FIP3, WHRN, MMD, CCL5, G0S2, ACOT4, PHF2, ARHGAP19, CTHRC1, ANTXR1, USP1, HECA, SLC25A5, MYBPH, EFNB3, C1R, CDC45, KLF4, MYPN, SERPINF2, CAPN8, DIDO1, RHOB, NPTXR, ELOVL2, LAMA1, ZNF469, TMEM35A, NPTX2, MED13L, HROB, SLC11A1, CTSF, KAT6B, KCNH1, CDCA3, SPARC, CCN1, CAVIN3, VEGFB, MOXD1, CHKB, BTBD2, CHN1, SERPINE2, CDKN3, RUBCNL, CHST1, IGDCC4, DIO1, HSPB8, FOXA3, ATP2B4, GPAT3, CLDN11, SCARB1, GYG2, SRPX2, H2BC12, EGR1, PLGLB2, KIF23, WWC1, WDR54, SKP2, FAT2, LSM10, ABHD6, ZNF618, SUN2, RRM2, OCIAD2, SIPA1L1, P4HA1, WARS1, GRM8, TTC13, IL18R1, IGFBP7, PHLPP1, GCKR, SULT1C2, ADGRF5, OAT, MAP3K8, NAT14, LGR4, RECQL4, AOC2, SPON2, SHCBP1, PIGV, RTCA, UNC13B, TCTN2, IRF7, PTK7, C1orf115, MARCHF4, AGMO, PRNP, TLCD4-RWDD3, ZNF70, RANGAP1, GOT1, GDF5, COQ8A, E2F8, BRINP2, SLC2A12, ERCC6, MREG, TRIP13, MCM6, MYDGF, EPGN, SMC2, ABRACL, CEBPG, BCAM, CCL8, AFP, MTUS1, ALB, MILR1, PDCD4, CKB, C6orf15, SOCS5, FBXO4, KRT19, FRMPD4, NAT2, KCNK3, OSBPL5, ITPR1, IMMP2L, SYNPO2, FZD1, CCN2, SLC27A2, LMOD1, SPECC1, CTNS, NR1I3, ASS1, ARSI, EIF4EBP1, CEACAM21, ATXN1, PALMD, BLK, KCNK2, AHCYL2, DENND3, HHLA2, DDX10, FCHSD2, STARD13, PRRX2, GAS1, SLC2A5, SQOR, DSN1, ZBTB4, SEPHS2, SEMA5B, GUCA2B, DMTN, NECAB2, CD34, CDC25A, SH3BGR, HERC5, KPTN, XPOT, TRIM16, FERMT1, ISL2, ZBTB46, H2AC8, ATAD2, SERPINA5, CILP2, LAPTM5, SCG2, RAPGEF5, DYNC2LI1, CREB3L1, ID2, RCAN2, IDO2, KCNK7, SLC3A1, UCN2, ADGRB2, RUNX2, PAK3, CDK5R1, MYBL2, AFAP1, SESN2, SCN3A, ZNF311, DNAJC12, AZGP1, PLPP1, ERICH4, ADRA1B, PTPRN2, KMT5C, SEMA3A, PERP, PPP1R14D, JAG1, NREP, FAM43A, C6orf132, FNDC10, CDC20, NMB, COL13A1, SIX1, SCUBE2, ZFHX3, TLR2, CYBRD1, KCNE4, DPYSL3, LIN7B, VRK1, GDE1, CEMIP, ADGRG1, GOLGA8Q, LRATD1, ATP6V1G1, SERPINA3, WDR76, NCAPG, TEPSIN, ACOX1, MDK, BLOC1S6, FGFBP3, MAT1A, PEX5, IVNS1ABP, INA, SLC7A7, SLC7A8, SRPX, SLC17A7, CBS, KCNQ3, FGL2, MCF2L2, SELENBP1, SLIT3, CENPK, RRM1, CTF1, MT1E, CD36, TRAIP, ZNF724, LRRC37B, PPIB, CARS1, NTN4, C1orf216, SAT1, ITPRIP, MAFA, SYT16, STAMBP, ASPA, GALK1, RDH16, NFATC1, UBN2, SKA3, THBS2, IGFBP2, TFAP2A, PHLDB3, ETNK2, LIG1, UBE2T, KLC4, CUZD1, LRRC3, NLRP1, HADHA, RIMS1, FBXO16, TEX30, CTSB, SLC38A4, FBXO32, NCAPG2, OLFM1, CKS2, STMN1, UGT1A4, NQO2, MAPK11, SUSD2, WDHD1, APOA4, SMPD3, SERPINA4, PTTG1, IQGAP3, ABTB1, SCD, VWA1, FGFR3, RHBDF1, ATF6B, SASH1, FOXL1, AGTR1, SLCO2B1, OSBP2, EVC2, TBC1D9B, ATP5MC3, FAM229A, TM6SF2, VMO1, SDCBP, CDA, WFDC3, RASA3, TSPAN13, NUPR1, NXPH4, ALDH1L2, PFKFB4, TUBGCP6, STC2, CACNA2D3, MKNK2, CDC42SE2, ZNF695, ARNT2, GLS2, HLA-DRB1, RRP12, ZC3H7B, DNAAF1, INCENP, PLEKHA7, ADGRB1, FAT4, SLC7A11, NEIL2, EGFL7, UGT1A3, H4C8, KIF15, INPP5E, PTGDR2, FAM171A1, TEDC2, TNFRSF1B, PPARG, ZNF670, ADAMTS6, TNFSF9, DNAL4, CITED4, IL24, ADH4, ARRB1, TENT5A, ZNF726, ADGRA2, EHMT2, C1RL, TCHH, SLC23A3, DHRS2, PLP2, MAD2L1, ULK2, PGD, MINDY1, PLPP3, SERPING1, GCNT2, ABCC6, CA11, DIAPH1, ICOSLG, CNTN3, NLGN4X, KALRN, RAB5IF, CDCA5, CKAP2L, NES, FOXC2, CREB3L3, TSHZ3, TSPAN12, RXRG, RASD1, LTK, NR6A1, IFT22, GHDC, ABI3BP, YARS1, DAPK2, RNF150, COL15A1, GSDME, SLC16A4, SLC66A3, ANKRD36B, FSTL4, ARHGEF2, PRR5, ADAM21, MX2, ARRDC2, SCN9A, NHSL3, OSGIN1, ST3GAL5, UBD, ZNF718, CNR1, NCAPH2, LY96, MS4A10, CABLES2, C10orf143, FGB, CTSS, MBNL2, GIMAP2, C12orf56, TUBAL3, GBP4, MRM1, BHMT2, CNRIP1, SHROOM3, TMIGD1, CCNB2, VLDLR, UGT1A7, C8A, SERPINC1, CHPT1, ZNF507, OLAH, AGT, CLU, ST20-MTHFS, ABLIM3, MATN3, LRRC27, BRD1, SEC11C, CNPY3, ITPR3, TF, IRS2, MT1F, BEX2, POMC, LZTS1, RGS17, HIP1, DCX, ZNF697, TIMP1, SLC38A3, STK40, COL8A2, HTR2A, ZKSCAN4, SGO1, LMNB1, BICDL1, TCEAL7, ZP3, CD248, KLF15, MTTP, RWDD3, B4GAT1, ATP6V0E1, MMP20, MIDEAS, SLC25A13, UGT1A8, PLP1, IL20RB, APOC1, MAMSTR, RGS2, CD14, PAK6, AKR1C3, ERICH2, SAMD14, PTN, SLC8A1, TIMM17A, BICRAL, MGST2, TRIM36, APOBEC3A, POLE, LYPD1, DMBX1, CYP3A7, GPNMB, CDIP1, MFSD2B, ALDH1A2, CYP19A1, GRHL1, CP, TCEA2, CPT1B, PREX1, ALAS1, C4BPB, DUSP4, H2AC6, GBA3, ESAM, KIF4A, NOG, TIMELESS, CES2, CDCA7, BUB1, POLM, PPP1R1C, CERS4, BUB1B, TACC3, FANCB, UCHL1, LRCH2, HMGB2, ZDHHC1, ADAMTS14, HPGD, STON2, SLC1A2, A1CF, PCBD1, EFNB1, MAP1A, GABBR1, CCDC80, RBM43, TMEM200B, GASK1B, PECR, CDKN2C, TSHZ1, MAP6, DEK, NAV2, MCM3, CYSTM1, C7, TTR, CDKN1A, R3HDM2, ACSL5, LIAT1, PGBD3, RASL12, BMP2, ZC3HAV1L, TDP2, ARG1, TDO2, PGRMC1, AARS1, ZBTB42, PCOLCE2, LGALS3, FBXL16, NFKBID, ACCS, TNC, CDH26, MAP3K6, CDK1, CCDC74A, MOGAT2, CCNF, OLFM2, H2BC5, SAA2-SAA4, SEMA3G, NAALAD2, ZNF699, CDT1, FRZB, SLC3A2, MAOB, C21orf58, CTPS2, TMPO, ASGR1, PRKN, ID1, SACK1D, TEC, MCM8, RMI2, CLTRN, CYP17A1, CHAC1, KCNAB1, CHST11, CREB5, CDYL2, INMT, AIFM1, HIPK3, MADD, ALDOB, ZNF385B, ARID1A, PLIN2, MRNIP, SERPINB7, ITGA7, GNPDA1, ZNF439, SPRY1, B3GALT6, AMOTL2, FXYD6, CLIP2, MEDAG, SFRP1, POGLUT3, CRYBG2, GSC, FAM89A, FZD7, OTUD1, KIF22, GTSE1, MAP3K7CL, HSD17B2, GCNT3, POC1A, NDNF, GSTT2B, ULBP1, TNFAIP6, NNMT, ABCA3, PIPOX, GSTM3, TMEM144, SLC4A4, CYP2S1, COBL, CMBL, FAM162A, PYGL, ANKS4B, FADS1, PSRC1, ITGBL1, PLEKHA8, PTGER2, TSPAN6, DKK4, SARDH, CA4, H2BC21, IFT70A, AQP3, ABCG1, ING4, CES1, TXNIP, MMP11, ZNF736, HPD, PXMP4, B3GNT5, FBXW9, MAMLD1, UBE3D, RPS6KA6, TMEM129, GLIPR2, PPP1R26, SPATA22, CYP2A6, THBS1, PLEKHB2, FXYD7, LIF, DNAAF2, SLC50A1, IL32, SLC38A1, TNFRSF10C, CCDC180, PKIB, COL6A5, TCAIM, PKD2, RRAS2, STAC3, SLC24A3, RBP4, DOCK2, S100A9, SLC7A5, PCNA, LOXL2, AOC3, AMBP, FPR1, ZNF184, SPN, TRIB3, PSMA5, GNRH1, GPR160, RGPD2, CEP55, BIN2, DPP4, FRMD4B, DEPDC1B, JUP, MYH3, CKS1B, FOXM1, FHL2, DTL, KLHL17, RRAD, PRPSAP2, AQP1, PDE4B, MUC3A, ASNS, FILIP1, TNFSF15, PLEKHH2, SMLR1, ELOVL3, LAD1, C9orf40, NEURL3, CYP2B6, STK26, RAB17, CFHR2, HAUS5, IGFBP1, EBF4, HEYL, HMOX1, EPHA3, TMEM191C, AKR1C2, ZNF560, TTC22, ITIH2, MYBL1, TNFRSF21, MAPK3, ATAD5, NDC80, MVB12B, HIGD1A, SEL1L3, TONSL, SNX15, HSDL2, SLC27A4, OR2I1, VEGFC, TAF7L, HMCES, MAFF, PATZ1, CREM, KIF3C, ARHGAP8, LBP, SKA1, SLC22A1, PDCD7, SQSTM1, HOXC12, H2AC13, ADGRD1, TARS1, PRX, AKR1D1, C5AR2, LNX2, HMGCS1, NUDT10, SCARA3, CLSPN, MELK, EZH2, KIF11, FBP1, GINS1, STARD8, TAGLN, RABGGTA, TOX2, CCDC188, CCR7, GADD45B, RAB33A, ASF1B, SRXN1, NUGGC, MYEOV, PTGS1, USP51, DCAF5, SAA4, AICDA, PID1, ETNPPL, ZNF367, E2F1, OXT, ADM2, VNN2, ZNF783, IQCC, MYH10, BLVRB, DIP2A, WWC3, CES3, PIGQ, FKBP1B, ITIH1, CLIC6, IFI27, MR1, PLCD1, GPX3, SECTM1, NKAIN1, SYT15, OAZ2, FOXQ1, ACER2, OR56B1, DYNLT5, MMP12, CSGALNACT1, XPA, CFD, PARP16, HJURP, COL14A1, DDR1, CKAP5, MCM7, HGF, NUSAP1, SYBU, STAT4, FYB1, PIK3R2, STAT2, SPATC1L, BBLN, SHISAL1, ZNF480, VSIG1, PTGFR, KLF9, TKT, BEST3, MAST4, COXFA4L2, MAOA, E2F7, GAL3ST1, AUH, NEU1, MUC13, APOA1, PHGDH, IRF2BPL, TEX11, CRISPLD2, RNF145, MAN2B2, EFNA1, GJB1, XIRP1, ATF3, SIX4, NIBAN1, TSTD1, PLOD1, ZNF300, CYP26B1, SLIT1, LIPG, IRX3, STAC, KIF18B, COL19A1, GPRC5A, PCOLCE, H1-2, EPHB1, SEBOX, LIPH, C12orf75, WFDC1, TCF19, FABP3, TFCP2L1, ZNF395, HID1, IL34, GAA, COL8A1, GLYATL1, GREM2, MYOM3, INAFM2, CDCA8, SLC25A20, CLK1, SLC31A1, CCND2, NPC1L1, IRS1, C1orf21, GPR137B, GREM1, CXCL8, CXCL12, ZNF738, PRAG1, SLC6A9, FAM25A, FAM110A, PRICKLE2, SH2D2A, KCND2, SAMD1, KHDC1, DNAJC28, YPEL3, PIR, SYT11, LYPD6, SDHAF4, DYRK1B, APOA2, RAMP1, EIF4A2, LRRC45, PIMREG, STAP2, ZNF608, ANGPTL4, GNG4, KIF14, LGI4, CCNG2, SLC6A15, TNFRSF10D, FAM229B, SKAP1, ATP10A, LPXN, CORO2B, MAP2K6, ATOSB, CXCL2, MGST1, NLRC4, SLC44A2, SENP5, PDK4, LLGL2, C1QTNF2, KIF20A, RIMS2, MINDY4, BEX1, TMTC1, SOCS3, ABCC9, CCL14, SLC49A4, TGFB1I1, RPS6KA1, OLA1, AWAT1, EYA4, RGN, GFER, TSPAN14, DDIT4, PHLDB2, NSDHL, FSIP1, IFNLR1, KIT, USP2, ACTR1B, OPN4, NEK2, FAP, ZNF366, NOP10, RBM47, ZXDA, FUT3, SORT1, NOVA1, PHF11, CDKN2D, HMGN2, FBXW4, HTR1F, PCDH1, SCRT2, PIM1, NID1, NIPSNAP3A, TMED3, PDE1B, PANX2, KNL1, ARL4C, TMCC3, PCK2, SSH1, SSUH2, SH3RF1, APOC3, RPL23A, MMP7, SULT1A1, MT1M, FTL, FXYD1, FGF14, KCNMA1, RTCB, EN1, NQO1, COL12A1, DNAAF3, RARG, AKR1B10, B3GLCT, PSAT1, AMDHD2, ZFP3, KNSTRN, MIXL1, FOXE1, NTM, IL6, AIFM2, GOLGA8R, CILP, LTBP3, HSD17B10, ACVRL1, GOLGA4, CLCN5, LIMS2, SIPA1L2, ZNF554, ARHGEF3, CLCN6, LRIG1, CXCL3, SLC7A9, CRABP2, FES, UPP1, ZFAT, FAM13C, ROBO3, PITPNM2, FGR, FUCA2, CH25H, PDE4C, CFAP91, AKR1A1, SLC14A1, SLC66A1, ABHD11, APOE, FTH1, HKDC1, GOLT1A, FRK, CCDC74B, YEATS4, HGD, JAK3, KCNS1, CTH, NRM, CGN, HS1BP3, ARHGAP15, AK4, KRTAP1-5, RASGRP3, GK, NHEJ1, MLYCD, PKD2L1, FITM2, CCDC13, GPR176, FAM24B, TRIM22, GALNT15, FATE1, C14orf93, OSR1, RIBC2, ZMYM3, CEBPD, LRRC15, GEM, TXNRD1, LTBP2, SKI, MMP1, POGZ, FAM111B, CD74, IKZF4, CPA4, SPINT1, PLAC8, RAB7B, ABTB2, HES4, MTHFS, MCRIP2, HYAL1, APOF, COL3A1, TINAGL1, ZBED3, ZNF217, TGIF2, PLPP2, SLN, SENP7, PTGES, FER1L6, FAM174B, LRRC2, ENPP6, UBE2C, PTMA, TUBA4A, MT1H, CPXM1, NEFL, ANKRD35, CDK18, TNS3, TMEM252, EXO1, BAHCC1, RGCC, NAGS, ARHGAP11B, PCK1, CUBN, ADAMTSL1, RPL4, RAC3, CCDC34, PRSS12, TRIO, RASL11A, MEGF6, CALCA, ZNF804A, DDAH1, VNN1, ST3GAL1, CRADD, HSPA9, FSTL1, ERVMER34-1, KIF21A, PM20D2, SUCNR1, SORBS2, UGT1A5, KHDC1L, ANKRD13D, MEOX2, STC1, FIRRM, TNFSF4, RUNDC3A, ULBP3, PPP1R16A, ABCC2, VAMP8, NUAK2, PLAAT4, TLCD4, LOXL1, TMEM37, UPP2, ALPK3, CALCOCO1, CKAP2, HPX, MCTP1, PLIN1, CLGN, DHX58, INPP4B, PRSS35, CLDN4, PF4V1, UGT1A9, S1PR3, IGFL3, TMEM273, DGAT2, PRDX1, SEMA4F, LAMB3, FGFR4, SLC16A9, VTN, MRAP2, SLC16A13, GAMT, SCUBE3, ARL2, AKR1C1, NFATC4, SEPTIN4, LPIN1, MRPL55, ENTPD4, PLGLB1, TYMS, MEX3D, DPP7, ZIC2, SYTL3, KRT38, ERCC4, PKMYT1, HBG2, PRR5-ARHGAP8, RBL2, ADAMTS5, MGA, PNMA6A, KLHL4, RIMS3, CCDC9B, SCG5, TRPV3, CLRN3, PTX3, E2F2, CASP2, CCDC102A, KRABD3, AEBP1, CLMN, VGF, UBALD1, LMCD1, GALNT18, F3, ZNF207, SLC47A1, TM4SF1, GAL, AXL, MKS1, PRXL2A, ZNF333, KIFC1, NEMP1, TNFSF12, TCTN1, CRIM1, CCL2, CYP2J2, GDA, TMC6, ADRB2, MOSPD1, SERINC5, ANLN, TTC39A, GCA, CORO2A, PTH1R, MAFB, GUCY1A2, NPAS3, PLAU, BAAT, PRC1, STRBP, ATP8B3, RTL9, NPR3, MMP15, DCN, CETN3, DLL4, JAG2, GDF15, ACAA1, AP1M2, TNXB, BLID, GLI2, HAPLN4, COTL1, TBC1D5, CENPH, ARGLU1, SLC25A4, FBXO43, VCAM1, FGL1, ZNF365, ST6GAL1, NLRP10, ASPM, ARFIP2, CD55, IMPA2, RDH12, TNFSF10, CLEC11A, KYNU, LONRF3, H1-10, NEFH, LPAR3, GYPC, IFT81, GFRA1, ALOXE3, POR, ABCB1, ARHGEF28, FBLN2, PREP, MCM5, APOD, SMAD9, ZNF273, PEG10, TMSB15A, PRODH2, ANKRD36, MLLT6, TBC1D24, NGFR, ACSL1, SORD, SLC13A4, APCDD1L, BID, LMNTD1, NR0B2, PER2, BGN, ME1, CLSTN3, AVPI1, NEURL1B, ZMAT1, PLEKHA4, GPD1, AURKB, EPHX1, PHKA1, FAH, ZSCAN20, ABCC1, TIMP4, ECI1, MRO, XKR5, FXYD2, RANBP3L, MTARC1, FANCE, RHBDL1, AFM, CDO1, HBG1, NUDT14, TMEM86A, LRRC17, SERINC2, IL33R, CRYAB, RUNX3, SOD1, AGR2, PRKD1, HDHD3, TNFSF12-TNFSF13, SNED1, PITX3, CIDEC, SLC38A2, NOP53, FGD6, SACK1H, FAM180A, SOD3, LIFR, UGT1A6, NRGN, SELENOP, TROAP, H3C6, AQP7, EXOSC9, CABIN1, ADIRF, FMNL1, PDZK1IP1, NEFM, HEG1, GPR137C, VWA5A, SNTB1, MT2A, PPP1R1B, HMGB1, CYP4F12, CCRL2, ZFTA, AREG, MND1, IDH1, CENPU, RAD51, CHST14, FGA, STAC2, TMEM143, TLR1, FGF7, SAA2, EVC, RAD51AP1, PLIN4, CTSO, FRRS1, CASZ1, TAT, RBPMS2, FUT6, KRT78, HSPB6, BICC1, FADS2, SLC2A2, NINJ2, B4GALNT1, TIPARP, POLA2, EGFLAM, SPACA9, RTP3, UGT1A10, TWIST2, PRPS2, LCN12, TNNI3, RAB20, HSPB7, MCM2, NEGR1, TRPC6, PNP, NOTCH3, CHCHD10, C1orf116, MPZ, GHITM, SLC6A12, RACGAP1, SLC12A7, RASGRF2, NDUFB9, TUFT1, NCKAP5, TGM5, RFLNB, NBPF19, LTF, HAS2, DUSP10, NEIL3, FAXDC2, KCNQ4, MGAT3, FGD4, DBI, RCL1, SAPCD2, MERTK, QPRT, TMEM200A, POLA1, HRH1, IRF6, PIK3IP1, AKR1B1, FSD1, IL31RA, PLK1, LRRC37A3, MSRA, TNFSF13, ENAM, GSTA2, ICAM2, GRIA1, HEY1, HMMR, CDH4, C11orf96, PAQR4, STXBP6, SIRPA, PLXNB2, ATOH8, ARC, GKAP1, ALS2CL, LURAP1L, RBM24, SLC9A8, PORCN, IFITM1, CCL15, GSR, SYNPR, INSC, UGCG, NHLRC4, MEGF8, BUB1B-PAK6, CYRIA, GDF6, F11R, FCRLA, DSP, DNMT3B, DDIT3, TMCO4, CCL26, UBAP1L, IGFBP3, PDE4D, HABP2, ZWINT, SLC44A3, HCFC1R1, PYGB, DTWD1, DLGAP5, ANK2, FHAD1, HK2, BOK, NOD1, LDB3, CDSN, ZNF362, SDSL, TPX2, GAS6, XBP1, IFITM2, MCM10, NCALD, ASIC3, DUT, ASB5, KNTC1, MSH2, PARM1, GSDMD, HLA-DRB5, SLC40A1, APOH, PCDH17, SERPINH1, COL17A1, MOV10L1, SATB1, PLEKHM3, C1QL1, TGIF2-RAB5IF, TLR6, SERPINI1, AKAP12, HOXA7, SYNGR2, L3MBTL4, LINGO1, PEPD, UHRF1, KCNN2, LEAP2, CCBE1, BCOR, PBXIP1, C11orf86, ENTREP1, CA12, TRPV2, SPP2, TGFB2, LRRCC1, EPHX4, NT5M, GLDC, HBE1, GLRX, CXCL5, GNPTAB, HTRA1, CALHM2, SERPINE1, MECR, NCAPD2, P2RY2, NRBF2, DNASE1L3, FEN1, PDGFD, MKI67, DIAPH3, SNCAIP, CD24, BRIP1, FXYD6-FXYD2, RFX8, APLN, TOP2A, CACNB3, IL13RA2, CDKN1B, TCIM, TCAP, CEP250, TRIM31, FNDC4, SGIP1, CCNB1, NUF2, CXCL1, NSD2, AKR7A3, COL9A3, MACIR, INAVA, FABP4, RABEPK, FAM241A, CDKN2A, S100A4, H2AX, SIGIRR, TICRR, RHBDL3, IFI30, SRCIN1, SLF2, ISG20, MON1A, SERPINA1, ARHGAP42, LPCAT3, CGNL1, RASSF6, PLA2G12B, CRYBA2, SEMA5A, DEPTOR, NR1H3, KIAA1549L, PDLIM7, HHATL, GUSB, TBC1D15, TMEM54, BIRC5, PC, MARCKSL1, PNMT, ATP6V0C, FUCA1, ABCG2, PLCXD2, PLAT, ARHGAP11A, SPP1, KIAA1671, TNNT2, TLNRD1, KRT81, HSD11B1, IL1R2, PLK4, DAO, TTK, PLAC1, NUDT1, CHRD, CYP3A7-CYP3A51P, GFPT2, FPR2, SP110, NHERF1, HIRIP3, BBOX1, TK1, FBXW10B, CDH13, ZNF185, PGF, ORC1, ALG10, F2RL2, ARID5B, AGXT2, UBA7, TMEM100, MT1G, TOB1, FLNC, CDCA2, GRK3, AGFG2, SELENOM, STX3, CNTNAP1, APOBEC3B, LENG8, KCNG1, C12orf57, G6PC1, C5AR1, H3C10, GALNT6, ABCA12, SERPINA6, MRGPRF, PLEKHO1, DEPDC1, RTL3, CENPM, NCK1, TSKU, ANKEF1, F2RL1, MAP7D2, LCA5, UGT1A1, RTN4RL1, CORIN, NAPB
